Paper: PMC6045570
Gene lists read by software from the paper's tables and supplementary files (Rummagene). Names were converted to human gene symbols, whatever the organism studied; row order is not kept.

Column: 41467_2018_5236_MOESM4_ESM.xlsx-Sheet1-Mass_Spec_Analysis_of_KR_and_S2-KR_Complexes
Caption: PCNA did not significantly alter the amounts of replication factor C (RFC), MCM2-7 helicase, FEN**1**  Supplementary Data 1
Genes (1707): AAAS AAMP AAR2 AARS1 AARS2 ABCB10 ABCB7 ABCD3 ABCE1 ABCF1 ABCF2 ABCF3 ABHD14B ACAA1 ACACA ACAD11 ACAD9 ACADM ACADSB ACAT1 ACOT7 ACOT8 ACOT9 ACSL1 ACSL3 ACSL4 ACTA2 ACTB ACTG1 ACTL6A ACTR2 ADAR ADGRL2 ADRM1 AFG2A AFG2B AFG3L2 AGAP1 AGAP3 AGK AGPAT1 AGPS AHCTF1 AHSA1 AIFM1 AIMP1 AIMP2 AK4 AK6 AKAP12 AKAP17A AKAP8 AKAP8L ALDH18A1 ALDH1L2 ALDH3A2 ALDH7A1 ALG1 ALG5 ALPI ANK3 ANKHD1 ANKRD34C ANXA5 AP1B1 AP1G1 AP1M1 AP2A2 AP2M1 AP3B1 AP3D1 APMAP APOL2 APOOL APRT ARAF ARCN1 ARF1 ARF4 ARF5 ARF6 ARHGAP1 ARHGDIA ARHGEF2 ARID1A ARID3A ARL1 ARL6 ARL8A ARL8B ARMC6 ARMCX3 ASB6 ASCC3 ASMTL ASNS ASPH ATAD1 ATAD3A ATAD3B ATAD5 ATG4B ATG9A ATL3 ATP1A1 ATP1B1 ATP1B3 ATP2A1 ATP2A2 ATP2B1 ATP5F1A ATP5F1B ATP5F1C ATP5F1D ATP5ME ATP5MF ATP5MG ATP5MK ATP5PB ATP5PD ATP5PO ATP6AP1 ATP6AP2 ATP6V0D1 ATP6V1A ATP6V1H ATXN10 AUP1 AURKA AURKB B3GAT3 BACC1 BAG6 BAIAP2 BAZ1A BAZ1B BAZ2A BCL2L13 BET1 BPTF BSG BTAF1 BYSL BZW1 C17orf75 C1QBP C1orf52 CA8 CAD CALR CALU CAND1 CAND2 CANX CASP3 CBS CBX1 CBX3 CBX5 CBX6 CBX8 CCDC47 CCDC59 CCNA1 CCNA2 CCNB1 CCT2 CCT3 CCT4 CCT5 CCT6A CCT6B CCT7 CCT8 CD2BP2 CDC123 CDC42EP1 CDC45 CDC5L CDC73 CDH2 CDIPT CDK1 CDK11A CDK2 CDK5 CDK5RAP3 CDKN1A CDKN2AIP CDS2 CEBPZ CENPB CENPV CEP170 CEP350 CEPT1 CFAP410 CHAF1A CHAF1B CHAMP1 CHD1L CHD3 CHD4 CHD8 CHD9 CHEK2 CHLSN CHP1 CHRAC1 CHTF18 CHTOP CISD1 CKAP2 CKAP5 CKB CLASP1 CLASP2 CLBA1 CLGN CLPP CLPTM1 CLPTM1L CLPX CLTC CNNM3 CNNM4 CNOT1 CNOT10 CNP COA3 COA7 COASY COG2 COG5 COIL COLGALT1 COMT COPA COPB1 COPB2 COPE COPG1 COPG2 COPS4 COPZ1 COQ8A COX15 COX20 COX4I1 COX6C COX7A2 COX7A2L COXFA4 CPD CPS1 CPSF1 CPSF2 CPSF3 CPSF7 CPT1A CRELD2 CRTAP CSE1L CSK CSNK2A1 CSNK2A2 CSNK2B CTBP1 CTBP2 CTNNA1 CTNNB1 CTNND1 CTPS1 CTR9 CTSA CTSB CTTNBP2 CTU2 CUL2 CUL4A CUL4B CWC22 CYB5R1 CYC1 CYP51A1 DAD1 DAP3 DARS1 DARS2 DBT DCAF7 DCAKD DCP1A DCUN1D5 DDB1 DDOST DDX1 DDX17 DDX18 DDX19A DDX19B DDX20 DDX21 DDX23 DDX24 DDX39A DDX39B DDX3X DDX3Y DDX41 DDX46 DDX47 DDX49 DDX5 DDX50 DDX52 DDX56 DEK DENND4C DES DGKE DHCR24 DHCR7 DHFR DHRS7B DHX15 DHX30 DHX37 DHX9 DIAPH3 DIMT1 DIS3 DLAT DLD DMAP1 DNAAF5 DNAJA1 DNAJA2 DNAJA3 DNAJB11 DNAJB12 DNAJB2 DNAJB6 DNAJC10 DNAJC13 DNM1 DNM1L DNM2 DNM3 DNMT1 DNMT3A DNTTIP2 DOCK1 DOLPP1 DPH1 DPM1 DRG2 DSG2 DTL DUSP9 DYNC1H1 DYNC1I2 DYNC1LI1 DYNC1LI2 DYNC2I2 DYNC2LI1 DYNLL1 DYNLRB1 EARS2 EBP ECHDC1 ECPAS ECSIT EED EEF1A1 EEF1A2 EEF1B2 EEF1D EEF1E1 EEF1G EEF2 EFTUD2 EHD4 EHMT1 EIF2AK2 EIF2B2 EIF2B3 EIF2B4 EIF2B5 EIF2S3B EIF3A EIF3B EIF3D EIF3E EIF3F EIF3G EIF3I EIF4A1 EIF4G1 EIF4G2 EIF4G3 ELAC2 ELAVL1 ELMOD2 ELOB ELP1 EMC1 EMC4 EMD EMG1 ENPP1 EPB41 EPB41L3 EPB41L5 EPRS1 ERAL1 ERAP1 ERCC2 ERCC3 ERCC6L ERGIC1 ERGIC2 ERLIN1 ERLIN2 ERO1A ESYT1 ESYT2 ETFA ETFB EXD2 EXOC4 EXOC5 EXOSC10 EYA3 EZH2 FAF2 FAM120A FAM162A FAM3A FANCI FARSA FASN FASTKD2 FASTKD4 FASTKD5 FBL FBXO7 FDFT1 FDXR FEN1 FER FIGNL1 FIP1L1 FIS1 FKBP10 FKBP14 FKBP5 FKBP8 FLAD1 FLII FLNA FLNC FNIP1 FOCAD FOXK1 FOXK2 FTSJ3 FUBP1 FUBP3 FXR2 FYTTD1 G3BP1 G3BP2 G6PD GAK GALK1 GALNT1 GALNT2 GANAB GAPDH GAPVD1 GART GATAD2A GATAD2B GBA1 GBF1 GCAT GCDH GCFC2 GCN1 GEMIN4 GEMIN5 GET4 GFPT1 GGCX GGT7 GIGYF2 GLA GLG1 GLMN GLS GLYR1 GMDS GMPPA GNA11 GNA13 GNAI1 GNAI2 GNAI3 GNAS GNB1 GNL2 GNL3 GNL3L GNS GOLGA2 GOLPH3L GOLT1B GPN1 GPR107 GPR180 GPR50 GPRASP2 GRIN2A GRWD1 GSTK1 GTF2B GTF2H1 GTF2H4 GTF2I GTF2IRD2 GTF3C1 GTF3C2 GTF3C3 GTF3C4 GTF3C5 GTPBP1 GTPBP10 GTPBP4 GTPBP6 GTSE1 GUF1 GXYLT1 H1-1 H1-10 H1-2 H2AC1 H2AC4 H2AZ2 H2BC1 H2BC3 H3-4 H4C1 HACD3 HACL2 HADH HADHA HADHB HARS1 HARS2 HAT1 HAUS2 HAUS6 HAUS8 HAX1 HBS1L HDAC1 HDAC2 HDAC6 HEATR1 HEATR3 HEATR6 HELLS HERC5 HEXA HEXB HGH1 HIGD1A HIKESHI HK1 HK2 HKDC1 HLA-A HLA-B HLTF HM13 HNRNPA0 HNRNPA1L2 HNRNPA2B1 HNRNPAB HNRNPC HNRNPCL3 HNRNPD HNRNPDL HNRNPF HNRNPH1 HNRNPH2 HNRNPH3 HNRNPK HNRNPM HNRNPR HNRNPU HNRNPUL1 HNRNPUL2 HP1BP3 HPF1 HSD17B10 HSD17B11 HSD17B12 HSD17B4 HSDL1 HSDL2 HSP90AA1 HSP90AB1 HSP90B1 HSPA12A HSPA1A HSPA1L HSPA2 HSPA5 HSPA8 HSPA9 HSPB1 HSPD1 HSPH1 HTATSF1 HUWE1 HYCC1 HYOU1 IARS1 IARS2 ICMT IDH2 IDH3A IDH3B IDH3G IFI16 IFT140 IGBP1 IGF1R IGF2BP1 IGF2BP2 IGF2BP3 IGF2R IGHMBP2 IK IKBKB IKBKE IKBKG ILF2 ILF3 ILK IMMT INA INCENP INTS11 INTS2 INTS3 INTS4 INTS7 INTS9 IPO11 IPO4 IPO5 IPO7 IPO8 IPO9 IQGAP1 IRAK1 IRF2BP1 IRS4 ITPA ITPR1 KARS1 KDM1A KHDRBS1 KIAA0319L KIF11 KIF18A KIF1A KIF21A KIF22 KIF2A KIF2B KIF2C KIF4A KIFBP KIFC1 KLRG2 KNTC1 KPNA1 KPNA2 KPNA6 KPNB1 KRR1 KRTCAP2 L2HGDH LAMP1 LAMP2 LANCL1 LARP1 LARP4 LARP4B LARP7 LARS1 LARS2 LAS1L LBR LDHA LDHB LDLRAP1 LEMD3 LETM1 LGMN LIG1 LIG3 LIPA LMAN1 LMAN2 LMAN2L LMNA LMNB1 LMNB2 LONP1 LPCAT1 LPGAT1 LRBA LRFN5 LRPPRC LRRC59 LRRC8E LRWD1 LSM12 LTV1 LUC7L2 LUC7L3 M6PR MAGEC2 MAGED1 MAGED2 MAK16 MAP1B MAP1S MAP2K1 MAP2K2 MAP2K3 MAP2K4 MAP7D1 MAP7D3 MAPK14 MAPRE1 MAPRE2 MARCKS MARK2 MASTL MAT2A MATR3 MCM2 MCM3 MCM4 MCM5 MCM6 MCM7 MCU MDN1 MED1 MED23 MED25 MEN1 METTL1 METTL13 METTL15 METTL16 MFN1 MGAT2 MGST1 MGST3 MIA3 MICOS13 MICU1 MICU3 MIMS1 MKI67 MLEC MMGT1 MMS19 MOCS3 MOGS MORC3 MOSPD1 MOV10 MPC2 MPDU1 MPV17 MRE11 MRPL1 MRPL10 MRPL11 MRPL13 MRPL14 MRPL16 MRPL19 MRPL2 MRPL22 MRPL24 MRPL28 MRPL3 MRPL37 MRPL4 MRPL41 MRPL44 MRPL45 MRPL47 MRPL48 MRPL55 MRPL9 MRPS11 MRPS14 MRPS15 MRPS18B MRPS2 MRPS21 MRPS22 MRPS23 MRPS25 MRPS26 MRPS27 MRPS30 MRPS31 MRPS34 MRPS35 MRPS5 MRPS7 MRPS9 MSH2 MSH3 MSH6 MSI1 MSI2 MT-ATP6 MT-CO2 MT-ND1 MT-ND2 MT-ND5 MTA1 MTA2 MTCH1 MTFP1 MTG1 MTHFD1L MTHFD2 MTIF2 MTOR MTPAP MTR MTREX MTX1 MTX3 MXRA5 MYBBP1A MYEF2 MYH10 MYH11 MYH9 MYL12A MYL6 MYL6B MYO1A MYO1B MYO1C MYO1D MYO9B NAA40 NACA NAMPT NAP1L1 NAT10 NBN NCAPD2 NCAPD3 NCAPG NCAPG2 NCAPH NCAPH2 NCBP1 NCDN NCLN NCSTN NDC1 NDC80 NDUFA10 NDUFA11 NDUFA12 NDUFA13 NDUFA2 NDUFA5 NDUFA6 NDUFA8 NDUFA9 NDUFAF3 NDUFAF4 NDUFB10 NDUFB11 NDUFB4 NDUFB5 NDUFS1 NDUFS2 NDUFS3 NDUFS5 NDUFS7 NDUFS8 NDUFV1 NDUFV2 NEK6 NEK9 NELFA NELFB NELFCD NEU1 NFIL3 NFS1 NIPBL NKAPL NKRF NLRX1 NME1 NME3 NNT NOC2L NOC3L NOC4L NOL11 NOL7 NOM1 NOMO1 NONO NOP56 NOP58 NPEPPS NPM1 NR2F1 NR2F2 NRF1 NSDHL NSF NSUN2 NSUN5 NT5DC2 NTMT1 NTPCR NUBP2 NUCLEOLIN NUMA1 NUP107 NUP133 NUP153 NUP155 NUP160 NUP188 NUP205 NUP210 NUP214 NUP35 NUP37 NUP54 NUP62 NUP85 NUP93 NUP98 NUSAP1 NVL NXF1 OAT OGA OGDH OGFR OPA1 ORC3 ORC4 ORC5 OSBPL11 OSBPL8 OSBPL9 OTULIN OXA1L OXSR1 P3H1 P3H4 P4HA1 P4HA2 P4HB PACS1 PAF1 PALB2 PALD1 PALS1 PAN3 PANK4 PARD3B PARP1 PARS2 PAXBP1 PBDC1 PBRM1 PC PCBP1 PCBP2 PCID2 PCK2 PCLAF PCNA PDCD10 PDCD11 PDHA1 PDHA2 PDHB PDHX PDK1 PDK3 PDLIM7 PDS5A PDS5B PDXDC1 PELO PELP1 PGAM5 PHB1 PHB2 PHGDH PHKA2 PI4KA PIAS1 PIAS2 PIGK PIGS PIK3C2A PLAA PLBD2 PLCD3 PLD3 PLEKHO2 PLK1 PLOD1 PLOD2 PLOD3 PML PMPCB PNMA8A PNO1 POFUT1 POFUT2 POGZ POLD1 POLD3 POLDIP3 POLE POLE2 POLR1A POLR1B POLR1C POLR1E POLR1G POLR2A POLR2B POLR2C POLR2E POLR2H POLR3C POLRMT PON2 POP1 POP4 POU2F1 PPAN PPAT PPIH PPP1CA PPP2R1A PPP2R5D PPP4R3A PPP6C PPP6R1 PPP6R3 PPT1 PRDX1 PRDX3 PREB PRG4 PRIM2 PRKAR2A PRKCSH PRKDC PRKRA PRORP PRPF19 PRPF3 PRPF31 PRPF38A PRPF38B PRPF4 PRPF6 PRPF8 PRPH PRPS1 PRPSAP1 PSMA4 PSMA5 PSMA7 PSMA8 PSMB2 PSMC1 PSMC2 PSMC3 PSMC4 PSMC5 PSMC6 PSMD1 PSMD10 PSMD11 PSMD12 PSMD13 PSMD14 PSMD2 PSMD3 PSMD4 PSMD6 PSMD7 PSMD8 PSMD9 PSME3 PTBP1 PTBP3 PTCD1 PTCD3 PTDSS1 PTGES2 PTGES3 PTGR3 PTK7 PTPMT1 PTPN9 PTRH2 PUM1 PUM3 PURA PUS1 PWP2 QKI QPCTL QRICH1 QTRT2 RAB10 RAB11A RAB13 RAB1A RAB1B RAB2A RAB32 RAB3GAP2 RAB5A RAB5C RAB6A RAB7A RAB8A RABGAP1 RACK1 RAD17 RAD50 RAD51 RAD51C RAD54L2 RAF1 RALY RAN RANBP2 RANGAP1 RAP1A RAP2C RARS1 RARS2 RBBP4 RBBP7 RBFOX1 RBM14 RBM15 RBM19 RBM28 RBM34 RBM39 RBM4B RBMX RCL1 RCN1 RCN2 RCOR1 RDH11 RDH13 RECQL RELCH RER1 RERG REXO4 RFC1 RFC2 RFC3 RFC4 RFC5 RGPD2 RHBDD2 RHEB RHOA RIC8A RIF1 RING1 RMDN3 RMND1 RMP64 RNF149 RNF213 RNF25 RNGTT RO60 RPA2 RPAP1 RPF2 RPL10 RPL10A RPL10L RPL11 RPL12 RPL13 RPL13A RPL14 RPL17 RPL18 RPL18A RPL19 RPL21 RPL22 RPL22L1 RPL23 RPL23A RPL24 RPL26L1 RPL27 RPL27A RPL28 RPL29 RPL3 RPL31 RPL32 RPL34 RPL35 RPL35A RPL37A RPL38 RPL3L RPL4 RPL5 RPL6 RPL7 RPL7A RPL7L1 RPL8 RPL9 RPLP0 RPLP1 RPLP2 RPN1 RPN2 RPP30 RPP38 RPS10 RPS11 RPS13 RPS14 RPS15 RPS15A RPS16 RPS18 RPS19BP1 RPS2 RPS20 RPS23 RPS24 RPS25 RPS26 RPS27 RPS27L RPS29 RPS3 RPS3A RPS4X RPS6 RPS6KA1 RPS6KA3 RPS7 RPS8 RPS9 RPSA RRAS2 RRBP1 RRM2B RRP12 RRP1B RSF1 RSL1D1 RSU1 RTCA RTCB RTRAF RUFY1 RUVBL1 RUVBL2 SAAL1 SACM1L SAE1 SAMD1 SAMHD1 SAP18 SAR1A SAR1B SART1 SART3 SCAF4 SCAMP3 SCCPDH SCML1 SCML2 SCO2 SCPEP1 SCRIB SCUBE3 SDF2L1 SDF4 SDHA SDHC SEC11A SEC13 SEC22B SEC23A SEC23IP SEC24A SEC31A SEC61A1 SEC61B SEC63 SEL1L SERPINH1 SESN2 SETD1A SETDB1 SETSIP SF1 SF3A1 SF3A3 SF3B1 SF3B2 SF3B3 SF3B4 SF3B6 SFXN1 SFXN2 SIL1 SIMC1 SIVA1 SIX4 SKIC2 SKIC3 SKIC8 SKP1 SKP2 SLC12A2 SLC16A1 SLC1A3 SLC1A5 SLC25A1 SLC25A10 SLC25A11 SLC25A12 SLC25A13 SLC25A17 SLC25A19 SLC25A20 SLC25A22 SLC25A24 SLC25A3 SLC25A32 SLC25A33 SLC25A4 SLC25A40 SLC25A5 SLC25A6 SLC27A4 SLC2A1 SLC30A9 SLC39A7 SLC3A2 SLC7A1 SLC7A5 SLIRP SLU7 SMARCA1 SMARCA2 SMARCA4 SMARCA5 SMARCAD1 SMARCB1 SMARCC1 SMARCC2 SMARCD1 SMARCD2 SMARCE1 SMC1A SMC2 SMC3 SMC4 SMC6 SMCHD1 SMN1 SMPD4 SNRNP200 SNRNP40 SNRNP70 SNRPA1 SNRPB SNRPB2 SNRPD1 SNRPD2 SNRPD3 SNRPE SNRPF SNX24 SNX4 SNX7 SON SPART SPC25 SPCS2 SPCS3 SPEN SPG7 SPNS1 SPRTN SPTB SPTBN5 SPTLC1 SPTLC2 SRCAP SRP14 SRP19 SRP68 SRP72 SRPRA SRPRB SRR SSR1 SSR3 SSR4 SSRP1 STAG2 STARD3NL STARD9 STAT1 STAT2 STAT3 STAU1 STAU2 STIM1 STK11IP STK25 STK26 STK3 STK39 STOML2 STRAP STRBP STT3A STT3B STX18 SUCLA2 SUCLG1 SUCLG2 SUGP2 SUMF2 SUMO2 SUPT16H SUPT5H SURF1 SURF4 SUV39H2 SUZ12 SYMPK SYNCRIP SYNJ2BP SYPL1 TAF5L TAMM41 TARDBP TARS1 TARS2 TARS3 TASOR TBC1D15 TBC1D9B TBCD TBL2 TBL3 TBP TBPL2 TBR1 TCAF1 TCP1 TDG TDRKH TECR TEKT1 TELO2 TENT4B TERF2 TEX10 TEX264 TFCP2 TFEB TFIP11 TFRC THAP11 THOC2 THOC3 THUMPD2 TIMM17B TIMM44 TIMM50 TIMMDC1 TM9SF3 TMCO1 TMED10 TMED2 TMED4 TMED5 TMED7 TMED9 TMEM126A TMEM161A TMEM165 TMEM33 TMEM38B TMEM70 TMPO TMT1A TMTC3 TMX3 TNPO1 TNPO3 TNS3 TOMM20 TOMM22 TOP1 TOP2A TOP2B TOR1A TOR1AIP1 TOR1AIP2 TOR1B TP53 TP53RK TPP1 TPRKB TRA2A TRA2B TRAM1 TRAP1 TRIM28 TRIM6 TRIP12 TRIP13 TRMT10C TRMT1L TRMT2A TRMT5 TRPC4 TRRAP TSFM TSPYL1 TSR1 TTC19 TTF2 TUBA1A TUBA1B TUBA1C TUBA4A TUBAL3 TUBB TUBB1 TUBB2A TUBB2B TUBB3 TUBB4A TUBB4B TUBB6 TUBG1 TUBGCP2 TUFM TUSC3 TUT1 U2AF1 UBA1 UBA2 UBA5 UBA52 UBA6 UBAC1 UBAP2L UBE2J1 UBE2S UBE3C UBE4A UBR4 UBR5 UBXN4 UCHL5 UCK2 UFL1 UGDH UGGT1 UMPS UNC45A UPF1 UQCRC1 UQCRC2 UQCRFS1 USO1 USP10 USP24 USP28 USP39 USP7 USP9X UTP14A UTP15 UTP4 VARS1 VAT1 VAV2 VCPIP1 VDAC1 VDAC2 VDAC3 VIM VMP1 VPS16 VPS18 VPS35 VPS35L VPS4A VPS4B VPS50 VPS51 WAPL WDR12 WDR3 WDR33 WDR36 WDR37 WDR43 WDR62 WDR75 WIZ WNK1 WRNIP1 XPO1 XPO5 XPO7 XPOT XRCC1 XRCC3 XRCC5 XRCC6 XRN2 YARS1 YARS2 YBX1 YBX3 YIF1B YME1L1 YTHDF2 YWHAB YWHAE YWHAH YWHAQ YWHAZ YY1 ZBTB21 ZBTB33 ZBTB49 ZC3H11A ZC3HAV1 ZC3HC1 ZEB1 ZFP64 ZMYM3 ZMYM4 ZNF326 ZNG1A ZNHIT2 ZNHIT6 ZW10
